Gene lists read by software from the paper's tables and supplementary files (Rummagene). Names were converted to human gene symbols, whatever the organism studied; row order is not kept.

Genes (1495): TCP1, PAFAH1B2, MRC2, COL1A2, PRMT1, HNRNPM, RPS26, EIF3A, MAT2B, DYNLL1, STXBP1, SLK, PAPPA, SERPINE2, FST, PRSS23, RPL6, CHST12, SRP9, CNN2, BLMH, ITGA3, SEMA3A, SSB, ATP5F1B, H4C1, SEPHS1, UAP1, YWHAQ, APLP2, ATP5F1A, PLBD2, RPL3, ASNS, MDH2, TOR1B, NIPSNAP3A, EEA1, PLAUR, YWHAB, MATN2, ALB, PFDN2, ADPRS, CLSTN1, DHX9, DAG1, RPS28, DHX15, ANP32B, TSN, DBI, SEPTIN2, NCBP1, PLXNA1, ADAM17, NT5C2, YWHAE, MXRA8, SSBP1, ACO1, PXN, RAC1, CHID1, L1CAM, PPP1R7, PDCD6IP, TNC, AK1, ALDH9A1, SRP14, SORT1, NPC2, PPP2R2A, LMNA, PDIA3, FAH, SEC24C, CALU, PSMA2, EHD2, SIAE, KCTD12, DPP3, PCDHB8, DNPH1, PAICS, PRDX1, ECHS1, HP1BP3, LAP3, KPNA2, SNU13, GM2A, ACTG1, MAN2B2, OSGEP, GOT2, COPG2, H2AX, LAMB3, MBTPS1, H1-4, COL4A1, DKK1, ACTN4, COPZ1, RUVBL1, HINT1, CLIC6, DUT, RPL12, NRDC, PGAM1, NDRG1, ADAM19, BZW2, DEK, LRRFIP1, NAA25, CLSTN3, NAE1, ELOB, ANP32E, BCAT2, TPI1, SNRPE, AP2A2, PSME1, MYO1C, ACTR2, ADRM1, PCNA, RPS8, PCBP1, DNAJA2, GMPPB, PPP1R14B, TGM2, CCT2, PROCR, PLTP, HMGB2, MAP1S, IL6ST, EIF4A2, ANTXR2, AKR1B1, EIF3CL, RNASE4, BANF1, GALC, RARS1, ARPC2, EIF3H, MACF1, ST13, CCN3, HNRNPA2B1, LRP5, SGCE, PSME3, COPG1, PAK2, POLE3, CPD, SEZ6L2, EPDR1, ADAM10, EIF2B1, LUC7L2, CARS1, SF3B4, PPM1G, ALYREF, EIF2B3, XPNPEP1, LDHA, SNRPA, PTPN1, SERPINI1, CNP, JAG1, IDUA, PLOD2, ITGA6, LRP10, FBN1, SEC23B, PDIA6, CAST, HNRNPA1, SCRN1, BOLA2, THBS2, COL6A1, NME2, NOLC1, ATP6V1A, GC, SEMA5A, IMPDH2, EPRS1, ITGA5, UNC45A, UBA2, CHMP4B, MIF, CNBP, HNRNPDL, LTBP2, NIBAN1, SERPINF1, MAVS, TBCB, IGFBP6, UBE2L3, MGAT5, SERPINB2, SYNCRIP, KRT9, HSPG2, BID, PEBP1, AMIGO2, CFB, NIF3L1, CLTC, MRPL12, USP15, MGAT1, GBE1, FERMT2, RPRD1B, PGM2, DERA, MAN1A1, AXL, HK1, FSCN1, SOD2, ADAMTSL1, PSMB2, FTL, NSFL1C, OLFML2A, CCDC80, IDH1, UFM1, RTN4, TIMM9, PSMA5, COLGALT1, PABPC1, ABRACL, ITGAV, NARS1, RPS10, GCLM, PPP1R12A, EPS8L2, ADH5, PTGES3, QSOX2, GNB1, EZR, PSMC2, ANGPTL2, SUB1, PSPH, GMFB, CCDC124, IGFBP4, MOB1A, HNRNPF, COPS7B, DIAPH1, YWHAZ, ADGRG1, PSMC6, VCL, EHD4, VWA1, MCM2, PTPRS, TXNDC12, SUGT1, ZPR1, ROBO4, RNPEP, SORD, UROD, SCP2, NPM1, AK2, MCTS1, SBDS, PCBP2, GLG1, VAPA, ACTR10, MGAT4B, RPL7A, VCP, TNPO3, AKR1A1, G3BP1, ARPC3, TUBA1C, QDPR, PSMD5, TARDBP, EIF3G, CBR3, EIF3D, NUMA1, PDCL3, FSTL3, DCTN2, MCAM, NUDT3, EML2, BTF3, SEMA7A, PPT2, ADK, PSMA4, ARPC1A, EPHB2, VASN, PPP6R3, PSMD13, ACAA2, HUWE1, XYLT2, TMSB10, MAP4, BTD, CKAP5, SHMT2, GPI, PSMB8, STXBP2, YBX1, HSPE1, NAGLU, SRSF2, YARS1, GALNT7, FKBP5, PYGL, ITGB5, DLD, IGF2R, KYAT1, LGALS1, PSMC4, CBX1, PLA2G15, ACTR3, PCOLCE2, HSPD1, CBR1, HSPA4, GSTP1, DYNC1H1, SERPINA1, LARS1, SH3BGRL, GLS, RPS18, DPYSL2, JPT2, NAMPT, OLA1, BUB3, GNAS, ARHGDIA, ANXA2, SRPX, PSMC1, GSPT1, CHORDC1, CST4, NLN, PSMB10, MTPN, CST7, SF3B2, CST1, ICAM1, COPS3, EIF4A1, CRK, SNRPF, THOP1, NHLRC2, GSTM3, PPT1, EEF1B2, CTSS, SEPTIN11, ARHGEF7, LAYN, WDR1, FKBP1A, MYBBP1A, EIF1AX, PIN4, KRT8, COPS2, RPS4X, ENO3, CANX, PRMT5, CSTB, FAT4, PSAP, ACTBL2, PSMD11, BCAT1, SGTA, BSG, CLU, ITGA2, SRM, CD44, MATR3, CLIC3, CAPRIN1, PTGR1, FKBP4, HYOU1, DCPH1, ELAVL1, RIGI, PUF60, TWSG1, PPA1, RMDN3, TBCA, EIF4G1, GSTT2B, NUDC, SUMF2, ASAH1, COPE, EIF5B, CDH11, EIF4G2, HMGB3, PSMA1, SERPINB6, NUCLEOLIN, GOLM1, MAN2B1, SNRPG, EIF3K, LDHB, PRDX5, PEPD, TOR3A, LFNG, ACO2, NBL1, HTRA1, DFFA, GALNT10, ACAT2, UBQLN1, PRPSAP1, ACTR1A, NQO2, S100A10, S100A6, HNRNPK, ARHGEF1, RPLP0, CFP, GCNT2, VBP1, RPL22, FUCA1, DYNLT1, CPE, PLAT, SUSD5, ESD, GRB2, MDP1, CTSC, CAD, SPTAN1, PNPO, ADAM8, NIT2, SF1, SCG2, KRT18, CLTA, XPO5, TIMP3, CFL2, GALNT5, GCN1, CTSL, MVP, RNH1, ANXA1, IGF2, EIF4B, AIMP2, GET3, COPS7A, MAD2L1, EIF3E, CST6, HADH, TUBB, PRSS2, CPSF6, PHPT1, KRT19, SUPT16H, MET, PRPF19, SLC7A5, C1QTNF3, MANF, C4A, CSTF2, CFL1, ENPP1, MESD, TLN1, TGFBI, PUDP, PDCD6, EPHA4, ATP6V1C1, DDX3X, PKM, PGD, ROBO1, LTBP4, MYL12B, STK24, JUP, PSMA3, NRBP1, HEXA, CST2, VTA1, WDR12, TPD52, METAP2, PLIN3, PGP, DSG2, LTBP3, CTSD, PYCARD, PSMD7, RAP1GDS1, EFTUD2, APRT, WDR5, ARHGAP1, HMBS, HDGF, BCAR1, C1R, RPS21, DDX1, RPL4, GLB1, NOTCH2, PPP6C, CTSA, TSNAX, VEGFC, B4GALT5, LAMC2, FNTA, EIF1, CFH, CDC42, SAA1, DPP7, B3GAT3, EEF1A1, CZIB, ADAM9, GLA, GLOD4, SDHA, ANP32A, ATRN, COTL1, RAN, LGALS3, RAB10, PAM, REXO2, CAPG, MYL6, GMPR2, CCT7, FLNC, CTH, SLC39A10, GAS6, RPA1, AGA, NIBAN2, PFDN5, RPSA, DENR, GABARAPL1, HNRNPC, BMP1, CAB39, NHERF1, FDPS, PGM1, CLIC1, VSTM2L, HEXB, H2AC7, BZW1, ARPC5, PTPN11, RBBP4, EWSR1, PPP2R5D, ENO2, AHCY, PDCD5, PRKACA, ANXA3, MINPP1, H3C15, GRPEL1, SRGN, EGFR, SERPINF2, DDX39B, CDCP1, NDST1, UBA1, NUDT19, CAVIN1, VAT1, CIAO1, AIMP1, SCPEP1, TIMP1, PCBD1, KIRREL1, PSMD1, SERPINB1, RACK1, ENO1, FBP1, YWHAG, B2M, DPP9, TARS1, RCN1, PSMD14, RANBP1, UBE2D3, CYCS, BKGD, AHSG, ACTC1, PSMC3, NRP2, LTBP1, S100A2, VTN, MARCKS, CAPZB, PSMD3, PSMG3, CIRBP, DYNLRB1, CAPN1, CA12, TNFRSF21, SFPQ, GDI2, SEMA4D, CTSF, TPP2, SEC31A, CORO1B, CBX3, UBA6, IFIT3, PSAT1, LMNB1, SNRPD2, EIF3J, VIM, HGS, ZYX, COPB1, GPC1, SEC24A, CPA4, CCT6A, PSMA6, FSTL1, CUTA, TPP1, PSMD2, CTNNB1, RAP1B, LOXL2, CKB, TNPO1, PPP2R1A, CRISPLD2, NECTIN2, ABHD10, MYOF, PRKDC, SPARC, FASN, PRPS1, PLAU, PTPRG, MACROH2A1, EIF3I, PYGB, MGAT2, PRPF8, POLR2H, HIBCH, KPNA3, PSMB4, SERPINE1, PLOD3, LZIC, TXNDC17, U2AF2, CAPNS1, DCTD, DNASE2, FTH1, PA2G4, SH3GLB1, ATP1A1, NUCKS1, DDAH2, RANGAP1, PSMD8, GNB2, TXNDC5, FARSA, RSU1, EHD1, TRIM28, TCOF1, ERP44, PRPSAP2, FH, LYPLA2, ERH, NCAPD2, KHDRBS1, PIN1, CAPN2, AP2M1, RO60, RPL18, TGFB2, IQGAP1, EIF2S3, EFHD2, ILF3, HLA-E, SIL1, COPS4, CTTN, ETF1, PGM3, CTSB, PTPRF, NAPA, PPIL1, ACTL6A, COPA, SPTBN1, PSG5, DSTN, COL6A2, PRDX6, SNRNP70, ECI1, CMPK1, TPR, BAG3, SLC2A1, FUBP1, EIF6, TXN, ZNF428, SH3BGRL3, TPD52L2, IGFBP3, KPNA1, TOR1AIP2, GPX3, MARCKSL1, NAXE, GAPDH, FAM3C, SF3A3, AP2B1, GUSB, NUDCD1, IFI30, SLC3A2, EIF3B, TFG, XPO1, STMN1, NAGK, IDS, TES, RPS17, MAPK14, RPL18A, IRGQ, CEMIP, DRAP1, SMU1, PLD3, CKS1B, AP2A1, ABCF1, SMPD1, GGCT, PPME1, ERO1A, GLO1, RPL10, TMSB4X, DNAJC8, CALR, PDIA4, S100A4, PTBP1, PGK1, APP, EEF1G, KRT1, CAPZA1, UXS1, ITIH2, PLXNA2, KTN1, ARF1, CD14, PRDX2, IARS1, IPO9, RPLP2, ADSS2, RPS3A, IDI1, CALM1, DNAJC9, GALNT6, DDX6, GXYLT1, MANBA, CMBL, PPIA, DAZAP1, TPM4, CD81, HSPA9, ERP29, HNRNPUL2, RPS16, SEMA4B, INF2, ROCK2, PAFAH1B1, ROR1, CTPS1, NCSTN, MAPK1, GLMP, HABP2, HSP90AA1, HBA1, PGLS, SDF4, SEMA6B, DNPEP, CPOX, ARPC5L, BPNT1, FUS, TFPI, PGRMC1, AP1B1, ABHD11, PXDN, GSR, PPP2CA, ANXA5, OGFOD1, LAMB1, IFIT1, MAN2A1, PPIC, NAPRT, JPT1, G3BP2, RBM3, POFUT1, MTREX, C1QBP, CHST3, UFC1, HMGA1, CCN2, USP9X, AHSA1, STAT3, EXT2, PSMD6, HNRNPD, HNRNPAB, QPCT, USO1, SNRPD1, PCMT1, PCSK9, STIP1, CAT, BLVRB, FLII, LACTB2, MSN, AFDN, PRKAR2A, NAP1L4, EPHA2, LDLR, RPL10A, MAPRE1, CCT8, ATP1B1, NANS, SFN, HNRNPUL1, HLA-C, DDB1, FADD, ACOT7, SERBP1, PHYHD1, RAB7A, DARS1, MAMDC2, UBE2L6, COL12A1, ACTN1, TMPO, DIABLO, ULBP2, TJP2, CAP1, CCT3, SF3B3, C11orf68, GSN, MTHFD1, FLNA, ACAT1, ANXA6, GNA11, NUDT21, TMEM132A, PSMD12, IMPA1, INPP1, TGFB1, FN1, SLC25A6, ADAM15, SAAL1, LSM3, SNRNP200, NUP37, DDAH1, HSPA13, IFIT2, AHNAK, HNRNPA3, CRIM1, LIPA, CNPY2, GFPT1, PABPN1, IPO7, MAN1B1, HSPA1A, KPNA6, MCM6, XPOT, NAA15, PLCB3, UBE2B, GLUL, CDA, NRP1, CALB2, SMPDL3A, RCC2, RNASET2, PRNP, RPS3, SKP1, CCN1, GART, PRCP, CTSZ, PNP, TIGAR, F3, GDI1, PFDN4, GRN, CORO1C, GOT1, MYDGF, UBE2V2, BCAM, GNPTG, CST3, ATOX1, COL18A1, TNFRSF12A, VPS26A, ITGB4, CUL1, RIC8A, CTBS, SUMO1, STC1, B4GAT1, UBE2I, HSPB1, SEPTIN7, THBS1, PSMB3, HNRNPU, SPR, PLXNB2, GAA, CD55, GNPNAT1, RPS20, SGSH, EFEMP1, S100A16, IFI35, PTRHD1, PFKP, PSME2, MMP1, RPS27A, LAMB2, PDGFC, CYFIP1, CRTAP, PSMB1, COX6B1, ECE1, S100A11, ARHGDIB, PDLIM5, DPY30, EXT1, CAP2, PPP5C, FKBP2, PDLIM7, ECH1, NEU1, SEC13, EIF2A, AP1G1, ARPC4, ILF2, ALDH16A1, HPRT1, RPS24, NT5DC1, PLS1, FAM20C, RARRES2, DR1, SCFD1, PFN1, CDC37, KARS1, HSBP1, PRKAR1A, DCBLD2, MYH9, HEBP2, LGALS3BP, CSF2RA, SMS, EEF1E1, ARF4, IL6, NAP1L1, SMYD5, PSMA7, PPIF, DDX42, RTRAF, USP5, AKR1C3, ISOC1, CANT1, KRT7, NUCB2, PPP1CA, RPA2, PTX3, SUMO2, MSLN, SERPINB9, H1-2, UBR4, NUCB1, SEMA3C, ADGRG6, USP39, APIP, MT2A, XRCC6, TXNRD1, SERPINB8, IGFBPL1, ECPAS, LRP6, ATP6AP2, KPNA4, EFNB2, RAD23B, CTSH, PRDX4, TWF2, LMNB2, RAP2B, DCPS, HNRNPH1, CPVL, RPL15, GBP1, AGRN, IGFBP2, EIF3F, TRIP10, HLA-B, STRAP, ENOPH1, PTPRM, GSTZ1, MRI1, RBM8A, CCT4, MELTF, RRP9, RHEB, AARS1, LSM5, PSMB9, DTD1, PSMB6, TINAGL1, P3H1, BLVRA, NEO1, HAT1, G6PD, MFGE8, PSMF1, CCT5, LAMA5, B4GALT1, TXNL1, BAG2, NOG, GLRX3, SH3KBP1, MAP2K2, RPS12, PLEC, SDCBP, CPNE1, VEGFA, MAP1B, SEC23A, APPL1, ACTG2, SF3A1, UBE2K, PSMG1, LASP1, LSM8, HNRNPL, PAFAH1B3, CSRP1, RAB11A, SND1, RBMX, FABP5, CLIC4, HYI, P4HB, PDLIM1, TTLL12, GLUD1, MMP14, CYRIB, PDAP1, AKR7A2, APEH, HSP90B1, EDIL3, MYO1B, ADSL, GGH, HLA-G, SNRPN, RPLP1, NT5E, COL5A1, COL7A1, PPM1F, CDV3, SET, ESAM, ALCAM, GCNT1, PARK7, EXTL2, GNAI3, SMARCC2, TALDO1, RHOA, DDT, RABGGTB, NME1, DCTN1, IPO5, AIFM1, UGGT1, NUTF2, H2AC20, FLNB, HSP90AB1, RDX, GNS, SNRPD3, PRDX3, FAT1, KHSRP, TUBB4B, MAGOH, PFDN6, EFNA5, COL4A2, KPNB1, CAND1, POGLUT3, PBDC1, MYG1, NHERF2, NUDT5, RPL7, LAMC1, RBBP7, XRCC5, GALNT2, COPB2, PURA, ECM1, GANAB, TPM3, TUBA1B, ATP6AP1, GLRX, RRBP1, NASP, CSF1, PSPC1, PVR, EIF2S1, ITGB1, SMC3, VASP, EPHB4, CNDP2, MCM3, IARS2, PTMS, HMGB1, APEX1, PSMD9, C3, TIPRL, PFAS, GNAI2, UBE2V1, FRAS1, NAGA, LIPG, ADAMTS15, CS, COL13A1, ATIC, PSMB5, MRTO4, VPS35, PITPNB, FKBP3, IAH1, IGFBP7, TCN2, RPS15, NONO, UGP2, ARCN1, SPAG9, SERPINC1, SLC1A5, ITM2B, LAMP2, TAGLN2, FUCA2, SRPX2, IGFBP1, OTUB1, MFAP2, PLS3, A2M, SRSF7, SAE1, EIF3L, TIMP2, HDAC2, TACSTD2, UCHL3, TPT1, KRT10, BROX, ELOC, LOX, HINT2, HNRNPR, PDXK, RAB1B, CNN3, SOD3, SERPINH1, HLA-A, GSTO1, DCTPP1, ISG15, H2BC21, BASP1, HEBP1, LGMN, EEF2, NCAPG, SQSTM1, VARS1, TPBG, DYNC1I2, TKT, PLOD1, EIF3M, CACYBP, CPPED1, PTPRK, CUL4B, PREP, SEPTIN9, DLG1, PPP3CA, SEMA3B, CD2AP, CDC73, CD59, ACY1, DNAJB11, PRKCSH, API5, ME1, LRP1, CDH4, CREG1, HSPA5, PROS1, GNPDA1, RPL14, SLIT2, TMOD3, HSPA8, UBA3, RUVBL2, PEA15, ALDOA, PCDHB11, PACSIN2, RPL30, RPS5, PPIB, PARP1, C2, ATXN10, UBE2N, SRSF1, DCXR, ABCE1, EEF1D, NPEPPS, VPS29, RPL5, NEDD8, SRI, WARS1, NXN, SSRP1, CCBE1, KRT2, TUBB6, CAPZA2, PSMB7, PTPA, HIBADH, LMAN2, MAT2A, LOXL4, NOP58, HSPH1, CLN5, ESYT1, SDC4, OAF, YWHAH, LTA4H, ERAP1, CSE1L, SF3B1, USP14, GSS, GBA1, MDH1, PTK7, KIF5B, CD9, SOD1, ABHD14B, KISS1, MUC5AC, IPO4, PDGFRB, HNRNPH3, BMP4, TFRC, CX3CL1, ARPC1B, S100A13, QSOX1, EIF5A, ACLY, HARS1, EIF4H, NACA, ST8SIA4, TWF1
Column: NIHMS1837778-supplement-12.xlsx-05-21-21_Proteomics_data-Unnamed_3
Caption: of the conditioned medium (CM) from control and srGAP1low cells (Figures 6F and S6I;, **Table S2**)

Paper: PMC9596226
